Source: Rummagene, which extracts columns of genes from supplementary tables. Genes are given as human symbols even where the study used another organism, and not in the table's order.

Genes (856): ABCA5, ABCB1, ABCE1, ABI1, ABRACL, ABRAXAS1, ACADM, ACAP2, ACAT2, ACSM3, ACTR6, ACYP1, ADAM10, ADD3, AFMID, AK4, AK6, AKR1C3, ALDH16A1, ALDH1A1, ALDH5A1, ALDH6A1, ALG10, ALG10B, ALG14, ALG5, ALG8, AMMECR1, ANGEL2, ANK2, ANLN, ANO5, ANP32E, AP1S2, AP3M1, AP5M1, APELA, APIP, APOB, AQR, ARF4, ARHGAP18, ARHGAP19, ARID1B, ARID2, ARL6IP1, ARNT, ARPP19, ARSB, ATAD1, ATF7IP2, ATP1B1, ATP5F1C, ATP5MC1, ATP5PB, ATP5PF, ATP6V1A, ATP6V1C1, ATP6V1C2, ATP6V1D, AXL, AZIN1, B2M, B3GALT1, B4GALT1, B4GALT6, BCAP29, BCL10, BCLAF1, BET1, BRCC3, BROX, BTF3L4, BUB3, BZW1, C11orf58, C12orf56, C18orf54, C1orf174, C1orf54, C2orf76, C4orf33, C6orf62, CA3, CA5B, CACNA2D1, CACNA2D3, CALM2, CAPZA1, CAPZA2, CARMIL1, CARNMT1, CASP2, CBLL1, CBX3, CBX5, CCAR1, CCDC117, CCDC172, CCDC77, CCNB2, CCNC, CCND2, CCNE2, CCT2, CCT5, CCT8, CD109, CD3G, CDC42, CDC42SE2, CDC7, CDH9, CDK2, CDK5RAP1, CDK7, CDKAL1, CEBPZ, CEBPZOS, CENPK, CENPN, CENPW, CEP152, CEP20, CEP70, CEPT1, CGN, CHORDC1, CHP1, CHUK, CIP2A, CISD2, CKS1B, CLDN11, CLDND1, CLIC4, CLPX, CMTM6, CNOT9, CNTN1, COMMD10, COMMD2, COPS4, COX15, COX16, COX17, COX7B, COXFA4, CPA2, CPNE8, CPS1, CPSF3, CRIPT, CRIPTO, CRIPTO3, CSRNP3, CTDSPL2, CTSK, CTSV, CUL4B, CUL5, CUZD1, CWC15, CWF19L1, CXADR, CYCS, CYP20A1, CYP2B6, CYP3A5, DAAM1, DARS2, DAZL, DBT, DCAF13, DCAF16, DCAF17, DCBLD2, DCP2, DCPH1, DCUN1D4, DDX1, DDX18, DENR, DEPDC1B, DLGAP5, DNA2, DNAH3, DNAJC24, DNAJC3, DOCK5, DOCK7, DPPA3, DPPA4, DPY19L3, DPY19L4, DPYSL2, DR1, DRC3, DRC8, DSC2, DSG2, DYNC1I2, DYNC2H1, EAF2, ECT2, EDIL3, EEF1E1, EFNA5, EHBP1, EIF2A, EIF2AK2, EIF2B3, EIF2S3, EIF3D, EIF3E, EIF4B, EIF4E, EIF4E2, EIF4G2, ELL2, EMB, EMC2, ENAH, ENOX2, ENPP1, ENTPD7, ENY2, EOGT, EPRS1, ERI2, ERO1A, ETFRF1, ETNK1, ETS1, ETV1, EXOSC8, EXOSC9, EXPH5, EYA3, FAABTP, FAAH2, FAM114A2, FAM133A, FAM171B, FAM227B, FAM234B, FAM76A, FANCD2, FANCL, FAR2, FARSB, FBXO3, FBXO48, FBXO8, FERMT2, FGF12, FIRRM, FMO1, FRG1, FXR1, FYTTD1, GABARAPL2, GABPB2, GALC, GALNT5, GAN, GAS2, GCA, GET1, GFM2, GFPT1, GHITM, GINS1, GJB7, GK5, GLIPR1L1, GLMN, GLS, GLT8D2, GLTP, GMFB, GNG10, GNPDA2, GOLIM4, GOLM2, GOLT1B, GPBP1L1, GPC6, GPD2, GPR27, GPRASP1, GRHL2, GSTCD, GTF2H3, GUCD1, GULP1, H1-3, H2AZ1, HACL1, HAT1, HAUS1, HBS1L, HDAC1, HECTD2, HELLS, HELZ, HESX1, HHLA1, HIBCH, HIGD1A, HIPK1, HLA-DRA, HLTF, HMGB1, HMGB2, HMGB3, HMGCS1, HMGN3, HMGN5, HMMR, HNRNPA1L3, HNRNPA3, HNRNPH1, HNRNPH3, HSBP1L1, HSPA8, HSPE1, HTR1D, IDH1, IFITM1, IFT80, IFTAP, IMPA1, ING3, INPP5F, INTS2, INTS4, IREB2, IRF6, ITGA1, ITGAV, JAZF1, KAT2B, KCNAB1, KCTD12, KGD4, KIF15, KIF18A, KIF20B, KIF21A, KIF5A, KLHL4, KNL1, KNTC1, KRIT1, L3MBTL3, LAMTOR3, LARS1, LBR, LIMA1, LIN28A, LIN7A, LIN7C, LMBRD1, LMO3, LPAR4, LPP, LRBA, LRCH2, LRRC40, LRRC49, LRRC51, LSM12, LSM3, LSM5, LTN1, LUZP2, LYG2, LYPLAL1, LYRM7, LYSMD1, MACC1, MAD2L1, MAGOH, MAGOHB, MAGT1, MAL2, MAPK1IP1L, MAPK8, MARCHF6, MATR3, MCFD2, MDH1, MED14, MED4, MEX3D, MFN1, MFSD1, MGST1, MINDY3, MIX23, MLH1, MLLT11, MMADHC, MME, MMGT1, MMS22L, MMUT, MNAT1, MOCS2, MORF4L2, MOSPD1, MPDZ, MPHOSPH6, MPHOSPH9, MPV17L, MPZL3, MRPL1, MRPL13, MRPL22, MRPL24, MRPL42, MRPL47, MRPL48, MRPS18C, MRPS22, MRPS9, MTFR1, MTHFD1, MTREX, MTRR, MTTP, MYEF2, MYL12A, MYO5C, N4BP2, NAA20, NAALAD2, NAPB, NARS1, NCAPG2, NCAPH, NDC80, NDUFA12, NDUFA5, NDUFA9, NDUFB1, NDUFB3, NDUFB5, NDUFS1, NECAB1, NEDD1, NEDD4, NEXN, NIPSNAP3A, NMD3, NMI, NOL9, NOP58, NPHP3, NPM1, NRAS, NRK, NSF, NTS, NUCKS1, NUDCD1, NUDT13, NUDT19, NUDT3, NUF2, NUP107, NUP155, NUP160, NUP205, NUP37, NUP43, NUP50, NUSAP1, NVL, NXT2, OAT, OGT, OMA1, OPA1, OPN1SW, ORC3, ORM2, OSBPL8, OSTC, OTUD6B, OXCT1, PAFAH1B2, PAGE4, PAIP1, PARD6B, PARG, PARP2, PARPBP, PATJ, PBRM1, PCDHB9, PCLAF, PCNX4, PDCD10, PDGFD, PDLIM5, PDS5B, PDZD8, PET100, PEX3, PFDN4, PFKFB2, PGAP1, PGGT1B, PHACTR2, PHF6, PHKB, PICALM, PIK3C3, PITPNB, PJA2, PLCE1, PLEKHA3, PLRG1, PLS1, PLS3, PMPCB, PNPT1, POLA1, POLE2, POLR2B, POLR2K, POLR3G, POMP, PPHLN1, PPIL4, PPIP5K2, PPP1CB, PPP1R2, PPP2R1B, PPP2R5C, PPP3CA, PPP3R1, PRDX3, PREPL, PRIM2, PROM1, PRORP, PRR11, PRXL2C, PSMA3, PSMA5, PSMA6, PSMB4, PSMC2, PSMC6, PSMD14, PTBP2, PTGES3L, PTPN11, PTPN14, PTS, PTTG1, PUM3, PUS10, RAB21, RAB2B, RABGAP1L, RABL3, RAD51AP1, RAD54B, RALGPS2, RANBP9, RAP2B, RAP2C, RARS1, RASGRF2, RASSF3, RB1, RBBP5, RBIS, RBM25, RBMS3, RCAN3, RDH10, RDX, RECQL, RFC3, RIMOC1, RINT1, RMND5A, RNF125, RNF13, RNF138, RNF2, RNFT1, RO60, ROBO1, RPL23, RPP30, RPS26, RRM1, RRM2B, RRP15, RSL24D1, RSPRY1, RWDD3, SACM1L, SAMD3, SAMD8, SAR1A, SASS6, SCFD1, SCG3, SCML1, SCML2, SCN7A, SCP2, SCPEP1, SDAD1, SDHD, SEC23IP, SEC61G, SEL1L, SELENOF, SELENOI, SEMA3D, SEMG1, SENP7, SEPTIN11, SEPTIN7, SERINC1, SERINC3, SERPINI1, SET, SF3A3, SF3B1, SFXN1, SGPL1, SH3BGRL, SINHCAF, SKA2, SKIC3, SKIL, SLC10A7, SLC11A2, SLC12A2, SLC15A2, SLC16A1, SLC25A14, SLC25A24, SLC25A40, SLC30A7, SLC35A3, SLC35F1, SLC35F2, SLC38A1, SLC38A4, SLC38A9, SLC39A10, SLC39A11, SLC39A9, SLC44A5, SLC49A4, SLC6A15, SLC7A2, SLCO4C1, SLK, SLU7, SMARCAD1, SMC2, SMU1, SNAP23, SNX27, SORBS2, SORL1, SP100, SPAG5, SPAST, SPC24, SPC25, SPCS2, SPDL1, SRBD1, SREK1IP1, SRP54, SRP9, SRSF6, SS18, SSB, SSBP1, SSR1, SSR3, ST6GAL2, ST8SIA1, STAG1, STAG2, STAT4, STC1, STK17B, STK26, STK4, STOM, STRN3, STT3A, STX12, STXBP3, STXBP4, SUCLG1, SUDS3, SUGT1, SYPL1, SYT4, TAC1, TAF9B, TAOK1, TATDN1, TBC1D15, TBC1D23, TBC1D24, TBC1D31, TBC1D32, TBL1XR1, TCEAL9, TCF4, TDG, TECTA, TEK, TENT2, TEX14, TFAP4, THOC2, THRAP3, TIPIN, TLK1, TM4SF18, TM6SF1, TMBIM4, TMCO1, TMEM144, TMEM167A, TMEM182, TMEM209, TMEM33, TMEM41B, TMEM45A, TMSB15B, TMT1A, TMTC3, TMX1, TMX2, TOP2A, TOR1AIP2, TP53, TPRKB, TRA2A, TRAPPC13, TRAPPC2, TRAPPC6B, TRDMT1, TRIM5, TRIQK, TRMT11, TSC22D2, TSLIG1, TSN, TSNAX, TSPAN10, TSPAN12, TSPAN6, TTC3, TTC39C, TTK, TUBGCP4, TWSG1, TXN, TXNRD1, U2SURP, UBA3, UBA6, UBB, UBE2D4, UBE2J1, UBE2N, UBE2V1, UBE2V2, UBE4A, UBR1, UBXN2B, UBXN8, UCHL3, UGDH, UNC80, UPF2, UPK1B, UQCRB, UQCRC2, USO1, USP15, USP9X, UTP11, UTP20, UTP6, VAPA, VBP1, VGLL3, VPS45, VRK1, VSIG10, VSNL1, VTA1, WDR12, WDR3, WDR35, WDR48, WDR72, WDR76, WIPF3, WNK3, WRN, WWTR1, XPO1, XPO4, XPOT, XRCC4, XRCC5, YIPF6, YTHDF2, ZC3HAV1, ZDHHC2, ZFAND1, ZMYM6, ZNF100, ZNF165, ZNF181, ZNF207, ZNF33A, ZNF33B, ZNF480, ZNF506, ZNF532, ZNF573, ZNF665, ZNF674, ZNF675, ZNF678, ZNF708, ZNF738, ZNF81, ZNG1A, ZNG1B, ZNG1E, ZRANB2, ZWILCH, ZYG11B
Column: supp_073502.119_Supplemental_TableS1_YTHDF2_DESeqResults_FINAL.xlsx-Downregulated-All_down_regulated_genes_log2_fold_change_-1_AND_adjusted_p-value_0_05
Caption: Supplemental Material

Genes (855): ABCA5, ABCB1, ABCE1, ABI1, ABRACL, ABRAXAS1, ACADM, ACAP2, ACAT2, ACSM3, ACTR6, ACYP1, ADAM10, ADD3, AFMID, AK4, AK6, AKR1C3, ALDH16A1, ALDH1A1, ALDH5A1, ALDH6A1, ALG10, ALG10B, ALG14, ALG5, ALG8, AMMECR1, ANGEL2, ANK2, ANLN, ANO5, ANP32E, AP1S2, AP3M1, AP5M1, APELA, APIP, APOB, AQR, ARF4, ARHGAP18, ARHGAP19, ARID1B, ARID2, ARL6IP1, ARMCX5-GPRASP2, ARNT, ARPP19, ARSB, ATAD1, ATF7IP2, ATP1B1, ATP5F1C, ATP5MC1, ATP5PB, ATP5PF, ATP6V1A, ATP6V1C1, ATP6V1C2, ATP6V1D, AXL, AZIN1, B2M, B3GALT1, B4GALT1, B4GALT6, BCAP29, BCL10, BCLAF1, BET1, BRCC3, BROX, BTF3L4, BUB3, BZW1, C11orf58, C12orf56, C18orf54, C1orf174, C1orf54, C2orf76, C4orf33, C6orf62, CA3, CA5B, CACNA2D1, CACNA2D3, CALM2, CAPZA1, CAPZA2, CARMIL1, CARNMT1, CASP2, CBLL1, CBX3, CBX5, CCAR1, CCDC117, CCDC172, CCDC39, CCDC77, CCNB2, CCNC, CCND2, CCNE2, CCT2, CCT5, CCT8, CD109, CD3G, CDC42, CDC42SE2, CDC7, CDH9, CDK2, CDK5RAP1, CDK7, CDKAL1, CEBPZ, CEBPZOS, CENPK, CENPN, CENPW, CEP152, CEP20, CEP70, CEPT1, CGN, CHORDC1, CHP1, CHUK, CIP2A, CISD2, CKS1B, CLDN11, CLDND1, CLIC4, CLPX, CMTM6, CNOT9, CNTN1, COMMD10, COMMD2, COPS4, COX15, COX16, COX17, COX7B, COXFA4, CPA2, CPNE8, CPS1, CPSF3, CRIPT, CRIPTO, CRIPTO3, CSRNP3, CTDSPL2, CTSK, CTSV, CUL4B, CUL5, CUZD1, CWC15, CWF19L1, CXADR, CYCS, CYP20A1, CYP2B6, CYP3A5, DAAM1, DARS2, DAZL, DBT, DCAF13, DCAF16, DCAF17, DCBLD2, DCP2, DCPH1, DCUN1D4, DDX1, DDX18, DENR, DEPDC1B, DLGAP5, DNA2, DNAH3, DNAJC24, DNAJC3, DOCK5, DOCK7, DPPA3, DPPA4, DPY19L3, DPY19L4, DPYSL2, DR1, DRC3, DRC8, DSC2, DSG2, DYNC1I2, DYNC2H1, EAF2, ECT2, EDIL3, EEF1E1, EFNA5, EHBP1, EIF2A, EIF2AK2, EIF2B3, EIF2S3, EIF3D, EIF3E, EIF4B, EIF4E, EIF4E2, EIF4G2, ELL2, EMB, EMC2, ENAH, ENOX2, ENPP1, ENTPD7, ENY2, EOGT, EPRS1, ERI2, ERO1A, ETFRF1, ETNK1, ETS1, ETV1, EXOSC8, EXOSC9, EXPH5, EYA3, FAABTP, FAAH2, FAM114A2, FAM133A, FAM171B, FAM227B, FAM234B, FAM76A, FANCD2, FANCL, FAR2, FARSB, FBXO3, FBXO48, FBXO8, FERMT2, FGF12, FIRRM, FMO1, FRG1, FXR1, FYTTD1, GABARAPL2, GABPB2, GALC, GALNT5, GAN, GAS2, GCA, GET1, GFM2, GFPT1, GHITM, GINS1, GJB7, GK5, GLIPR1L1, GLMN, GLS, GLT8D2, GLTP, GMFB, GNG10, GNPDA2, GOLIM4, GOLM2, GOLT1B, GPBP1L1, GPC6, GPD2, GPR27, GPRASP1, GRHL2, GSTCD, GTF2H3, GUCD1, GULP1, H1-3, H2AZ1, HACL1, HAT1, HAUS1, HBS1L, HDAC1, HECTD2, HELLS, HELZ, HESX1, HHLA1, HIBCH, HIGD1A, HIPK1, HLA-DRA, HLTF, HMGB1, HMGB2, HMGB3, HMGCS1, HMGN3, HMGN5, HMMR, HNRNPA1L3, HNRNPA3, HNRNPH1, HNRNPH3, HSBP1L1, HSPA8, HSPE1, HTR1D, IDH1, IFITM1, IFT80, IFTAP, IMPA1, ING3, INPP5F, INTS2, INTS4, IREB2, IRF6, ITGA1, ITGAV, JAZF1, KAT2B, KCNAB1, KCTD12, KGD4, KIF15, KIF18A, KIF20B, KIF21A, KIF5A, KLHL4, KNL1, KNTC1, KRIT1, L3MBTL3, LAMTOR3, LARS1, LBR, LIMA1, LIN28A, LIN7A, LIN7C, LMBRD1, LMO3, LPAR4, LPP, LRBA, LRCH2, LRRC40, LRRC49, LRTOMT, LSM12, LSM3, LSM5, LTN1, LUZP2, LYG2, LYPLAL1, LYRM7, LYSMD1, MACC1, MAD2L1, MAGOH, MAGOHB, MAGT1, MAL2, MAPK1IP1L, MAPK8, MATR3, MCFD2, MDH1, MED14, MED4, MEX3D, MFN1, MFSD1, MGST1, MINDY3, MIX23, MLH1, MLLT11, MMADHC, MME, MMGT1, MMS22L, MMUT, MNAT1, MOCS2, MORF4L2, MOSPD1, MPDZ, MPHOSPH6, MPHOSPH9, MPV17L, MPZL3, MRPL1, MRPL13, MRPL22, MRPL24, MRPL42, MRPL47, MRPL48, MRPS18C, MRPS22, MRPS9, MTFR1, MTHFD1, MTREX, MTRR, MTTP, MYEF2, MYL12A, MYO5C, N4BP2, NAA20, NAALAD2, NAPB, NARS1, NCAPG2, NCAPH, NDC80, NDUFA12, NDUFA5, NDUFA9, NDUFB1, NDUFB3, NDUFB5, NDUFS1, NECAB1, NEDD1, NEDD4, NEXN, NIPSNAP3A, NMD3, NMI, NOL9, NOP58, NPHP3, NPM1, NRAS, NRK, NSF, NTS, NUCKS1, NUDCD1, NUDT13, NUDT19, NUDT3, NUF2, NUP107, NUP155, NUP160, NUP205, NUP37, NUP43, NUP50, NUSAP1, NVL, NXT2, OAT, OGT, OMA1, OPA1, OPN1SW, ORC3, ORM2, OSBPL8, OSTC, OTUD6B, OXCT1, PAFAH1B2, PAGE4, PAIP1, PARD6B, PARG, PARP2, PARPBP, PATJ, PBRM1, PCDHB9, PCLAF, PCNX4, PDCD10, PDGFD, PDLIM5, PDS5B, PDZD8, PET100, PEX3, PFDN4, PFKFB2, PGAP1, PGGT1B, PHACTR2, PHF6, PHKB, PICALM, PIK3C3, PITPNB, PJA2, PLCE1, PLEKHA3, PLRG1, PLS1, PLS3, PMPCB, PNPT1, POLA1, POLE2, POLR2B, POLR2K, POLR3G, POMP, PPHLN1, PPIL4, PPIP5K2, PPP1CB, PPP1R2, PPP2R1B, PPP2R5C, PPP3CA, PPP3R1, PRDX3, PREPL, PRIM2, PROM1, PRORP, PRR11, PRXL2C, PSMA3, PSMA5, PSMA6, PSMB4, PSMC2, PSMC6, PSMD14, PTBP2, PTGES3L, PTPN11, PTPN14, PTS, PTTG1, PUM3, PUS10, RAB21, RAB2B, RABGAP1L, RABL3, RAD51AP1, RAD54B, RALGPS2, RANBP9, RAP2B, RAP2C, RARS1, RASGRF2, RASSF3, RB1, RBBP5, RBIS, RBM25, RBMS3, RCAN3, RDH10, RDX, RECQL, RFC3, RIMOC1, RINT1, RMND5A, RNF125, RNF13, RNF138, RNF2, RNFT1, RO60, ROBO1, RPL23, RPP30, RPS26, RRM1, RRM2B, RRP15, RSL24D1, RSPRY1, RWDD3, SACM1L, SAMD3, SAMD8, SAR1A, SASS6, SCFD1, SCG3, SCML1, SCML2, SCN7A, SCP2, SCPEP1, SDAD1, SDHD, SEC23IP, SEC61G, SEL1L, SELENOF, SELENOI, SEMA3D, SEMG1, SENP7, SERINC1, SERINC3, SERPINI1, SET, SF3A3, SF3B1, SFXN1, SGPL1, SH3BGRL, SINHCAF, SKA2, SKIC3, SKIL, SLC10A7, SLC11A2, SLC12A2, SLC15A2, SLC16A1, SLC25A14, SLC25A24, SLC25A40, SLC30A7, SLC35A3, SLC35F1, SLC35F2, SLC38A1, SLC38A4, SLC38A9, SLC39A10, SLC39A11, SLC39A9, SLC44A5, SLC49A4, SLC6A15, SLC7A2, SLCO4C1, SLK, SLU7, SMARCAD1, SMC2, SMU1, SNAP23, SNX27, SORBS2, SORL1, SP100, SPAG5, SPAST, SPC24, SPC25, SPCS2, SPDL1, SRBD1, SREK1IP1, SRP54, SRP9, SRSF6, SS18, SSB, SSBP1, SSR1, SSR3, ST6GAL2, ST8SIA1, STAG1, STAG2, STAT4, STC1, STK17B, STK26, STK4, STOM, STRN3, STT3A, STX12, STXBP3, STXBP4, SUCLG1, SUDS3, SUGT1, SYPL1, SYT4, TAC1, TAF9B, TAOK1, TATDN1, TBC1D15, TBC1D23, TBC1D24, TBC1D31, TBC1D32, TBL1XR1, TCEAL9, TCF4, TDG, TECTA, TEK, TENT2, TEX14, TFAP4, THOC2, THRAP3, TIPIN, TLK1, TM4SF18, TM6SF1, TMBIM4, TMCO1, TMEM144, TMEM167A, TMEM182, TMEM209, TMEM33, TMEM41B, TMEM45A, TMSB15B, TMT1A, TMTC3, TMX1, TMX2, TOP2A, TOR1AIP2, TP53, TPRKB, TRA2A, TRAPPC13, TRAPPC2, TRAPPC6B, TRDMT1, TRIM5, TRIQK, TRMT11, TSC22D2, TSLIG1, TSN, TSNAX, TSPAN10, TSPAN12, TSPAN6, TTC3, TTC39C, TTK, TUBGCP4, TWSG1, TXN, TXNRD1, U2SURP, UBA3, UBA6, UBB, UBE2D4, UBE2J1, UBE2N, UBE2V1, UBE2V2, UBE4A, UBR1, UBXN2B, UBXN8, UCHL3, UGDH, UNC80, UPF2, UPK1B, UQCRB, UQCRC2, USO1, USP15, USP9X, UTP11, UTP20, UTP6, VAPA, VBP1, VGLL3, VPS45, VRK1, VSIG10, VSNL1, VTA1, WDR12, WDR3, WDR35, WDR48, WDR72, WDR76, WIPF3, WNK3, WRN, WWTR1, XPO1, XPO4, XPOT, XRCC4, XRCC5, YIPF6, YTHDF2, ZC3HAV1, ZDHHC2, ZFAND1, ZMYM6, ZNF100, ZNF165, ZNF181, ZNF207, ZNF33A, ZNF33B, ZNF480, ZNF506, ZNF532, ZNF573, ZNF665, ZNF674, ZNF675, ZNF678, ZNF708, ZNF738, ZNF81, ZNG1A, ZNG1B, ZNG1E, ZRANB2, ZWILCH, ZYG11B
Column: supp_073502.119_Supplemental_TableS1_YTHDF2_DESeqResults_FINAL.xlsx-Downregulated-Unnamed_2
Caption: Supplemental Material

Genes (9): CXCR4, GAPDH, METTL3, NES, PAX6, POU5F1, SOX1, WTAP, YTHDF2
Column: supp_073502.119_Supplemental_TableS3_Antibody_Oligo_Details.xlsx-Antibodies-Table_S3_related_to_All_Figures
Caption: Supplemental Material

Genes (23): CHAC1, CREBBP, EPHA8, FBLN2, FOSB, GAPDH, KLF4, LINGO1, METTL3, NANOG, NES, NGFR, NLGN3, OPCML, PAX6, SOX1, ST6GALNAC4, SYNGAP1, TOR1AIP2, TSPYL4, WDR62, WTAP, YTHDF2
Column: supp_073502.119_Supplemental_TableS3_Antibody_Oligo_Details.xlsx-PCR_Primers-Gene_Target
Caption: Supplemental Material

Genes (520): ABCA2, ABHD14B, ABR, ABT1, ADCK2, ADCY9, ADPRS, AGPAT2, AGRN, AHDC1, AHNAK2, AIFM2, AKT2, ALDOA, ALG12, ALG2, AMBRA1, ANKRD52, AP2A1, AP5B1, AQP3, ARF5, ARFGAP1, ARFGAP2, ARHGAP35, ARHGDIA, ARHGEF17, ARHGEF18, ATG9A, ATN1, ATXN2L, AUP1, AVPI1, AXIN1, B4GALT2, B4GALT7, BAHD1, BAMBI, BAP1, BAX, BCAR1, BCL2L1, BCL9, BCL9L, BSG, BYSL, C19orf47, C6orf47, CAMSAP1, CAPNS1, CBX2, CCDC22, CD151, CD276, CD82, CDC34, CDC42BPB, CDC42EP1, CDC42EP2, CDK10, CDK9, CELSR2, CELSR3, CERCAM, CES2, CHAC1, CHERP, CHLSN, CHMP1A, CHPF, CHST10, CHST14, CITED4, CKB, CLCN7, CLPB, CLPTM1L, CNOT12, CNOT3, COBL, COL18A1, COL4A2, COMMD5, CYBA, CYBC1, CYTH2, DAG1, DAGLB, DAPK3, DCAF15, DGCR2, DGKZ, DHCR7, DLGAP4, DMWD, DNAJB2, DOLK, DOT1L, DPH1, DUSP4, DVL1, E2F1, E2F4, EEF1A2, EGFR, EHD2, EHD4, EHMT1, ELF4, EMD, ENTPD6, ENTREP3, EPB41L1, EPHA2, EPHB2, EPN1, ERF, EXTL3, F2R, FAM174C, FAM20C, FAM53B, FASN, FASTKD4, FBXL19, FBXO31, FBXW5, FHIP1B, FHIP2B, FIZ1, FKBP10, FLNA, FOXK1, FOXM1, FOXRED1, FSCN1, FURIN, FXR2, FYN, FZD2, FZR1, G6PD, GALNT2, GAS2L1, GDF15, GEMIN4, GLB1L2, GLIS2, GLRX5, GMEB2, GNA12, GNB2, GPC1, GPR108, GPS1, GPT2, GPX1, GRN, GRWD1, GTF3C1, H1-10, H2AX, H6PD, HERPUD1, HIPK3, HMG20B, HNRNPF, HPS6, HYAL1, HYAL2, IFRD2, IL6ST, IMP3, INF2, INTS15, INTS5, IP6K1, IQSEC1, ITGA3, ITGA5, JAGN1, JMJD8, JPH3, KCNAB2, KDM6B, KEAP1, KIAA0930, KIAA2013, KIF26A, KIFC1, KLHL21, KLHL26, KRT7, L1CAM, LAMA5, LATS2, LCMT2, LDOC1, LENG8, LGALS3BP, LMNB2, LONP1, LPCAT1, LRFN3, LRP3, LRP5, LRRC14, LSM10, LZTR1, LZTS2, MAEA, MAF1, MAN1B1, MAP1S, MAP2K3, MAPK12, MAPKAPK2, MARS2, MAZ, MBD3, MBOAT7, MED15, MEN1, MFSD12, MGAT1, MGAT4B, MID1IP1, MINK1, MLF2, MLST8, MMP15, MOGS, MORC2, MOV10, MRPS12, MRPS2, MRPS34, MSRB1, MTCL2, MTSS2, MYBL2, MYO9B, NACC1, NCKAP5L, NCOR2, NDST1, NGRN, NIBAN2, NINJ1, NISCH, NLGN2, NMRAL1, NOC2L, NOTCH1, NPLOC4, NPRL3, NR2F6, NUP210, OGFR, OLFM2, OPN3, ORMDL3, P4HB, PANX1, PCYT2, PDGFRB, PELP1, PER1, PFKFB4, PFKL, PGP, PHF23, PHLDB1, PI4KB, PIAS4, PIEZO1, PIGQ, PIGT, PIM3, PIP5K1C, PISD, PKD1, PLBD2, PLCG1, PLEC, PLEKHH3, PLTP, PLXNA1, PLXNB2, PLXND1, PNMA1, PNPLA6, PODXL2, POFUT2, POLD2, POLR3H, POP7, POR, PPARGC1A, PPDPF, PPP1R18, PPP1R9B, PPP2R1A, PPP2R2D, PPP4C, PPRC1, PRMT2IP, PRR12, PRRC2A, PSKH1, PSMD3, PTPN23, PTPRF, PURA, PVR, PWP2, PXN, QSOX1, QSOX2, RAB40C, RAB5C, RAB9A, RALY, RANGAP1, RAPGEF1, RBM38, REEP4, RETSAT, REXO1, RFNG, RFX5, RGMB, RGP1, RHBDF2, RHOBTB2, RHOU, RIC8A, RIMS4, RIPK1, RNF26, RNF40, RNPEPL1, RPP25, RPTOR, RPUSD1, RRP1, RRP12, RTN4R, RTN4RL2, RUSF1, SACK1D, SACK1G, SACK1H, SAMD4B, SCAMP4, SCAP, SCARA3, SCARB1, SCYL1, SDF2L1, SDF4, SEC61A1, SEMA4B, SERPINE1, SERPINH1, SERTAD3, SESN2, SETD1A, SF1, SGTA, SH3BGRL3, SHC1, SIAH2, SIL1, SIPA1, SKI, SLC10A3, SLC12A7, SLC12A9, SLC19A1, SLC1A4, SLC1A5, SLC22A23, SLC25A22, SLC25A29, SLC25A39, SLC25A43, SLC27A4, SLC2A1, SLC35A4, SLC35C1, SLC35H1, SLC38A10, SLC38A12, SLC39A3, SLC3A2, SLC4A2, SLC52A2, SLC61A1, SLC66A1, SLC67A2, SLC6A9, SLC7A5, SMAD7, SNAP47, SNAPC2, SNAPC4, SNRNP70, SNX33, SNX8, SORBS3, SOX13, SPATA2, SPG7, SPPL2B, SQSTM1, SRC, SRCAP, SREBF1, SRRM2, ST6GALNAC4, STARD3, STC2, STEAP3, SUFU, SURF4, SYMPK, SYNGR2, TACC3, TAGLN2, TAP1, TARS2, TBC1D10B, TBC1D9B, TBL2, TCEA2, TCF3, TEAD4, TELO2, TENT5B, TET3, TEX264, THAP11, THAP4, THAP7, THEM6, TLCD1, TLCD3A, TLE5, TMED9, TMEM11, TMEM115, TMEM185B, TMEM203, TMEM223, TMUB2, TNFRSF12A, TOLLIP, TPCN1, TPD52L2, TRAF4, TRAF7, TRAPPC12, TRIB3, TRIM28, TRRAP, TSC22D1, TSC22D4, TSPAN17, TSPYL4, TTLL12, TTYH3, TUBB4B, TUBG1, TUFM, TULP3, TWF1, TXNL4A, TYSND1, UAP1L1, UBAP1, UBE2J2, UBL4A, UBTF, ULK1, UPF1, UQCC4, URB2, USF2, USP5, VAC14, VANGL1, VPS18, WDR13, WDR6, WDR81, WFS1, WIPI2, WIZ, WLS, XRCC3, YARS2, YDJC, YJU2, ZBTB39, ZBTB7B, ZFP36L1, ZFTRAF1, ZMYND19, ZNF513, ZNF579, ZNF581, ZNF646, ZNF672, ZNF687, ZNF768, ZNF787, ZNRF3, ZSWIM4, ZXDC
Column: supp_073502.119_Supplemental_TableS2_VennDiagram_Overlap_Analysis_GeneLists_SuppTable.xlsx-UpRegulated_vs_YTH2-RIP-Table_S2_related_to_Figure_3
Caption: Supplemental Material

Genes (482): AAR2, ABCG1, ABHD17A, ABLIM3, ACAA1, ACAP3, ACSF2, ACTN3, ACTR1B, ADAM11, ADAM15, ADGRB2, ADGRL1, ADISSP, ADSS1, AK1, AKR7A2, AMER1, AMPD3, ANKRD39, ANKS3, ANPEP, AP5B1, AP5Z1, APLP1, AQP3, ARF5, ARFGAP2, ARHGAP45, ARHGEF1, ARHGEF25, ASS1, ATG101, ATP13A2, ATP1A3, ATP8B3, ATXN2L, AUP1, B4GALNT1, B4GAT1, BCAN, BGN, BICRA, BIN1, BLOC1S4, BMP7, BRI3, C11orf68, C2CD2, C6orf47, C8orf82, CA4, CACFD1, CACTIN, CADM4, CAMK2N1, CBLC, CCDC167, CCDC22, CCDC3, CCDC74B, CCM2L, CD151, CD1D, CD81, CDH11, CDH6, CDIP1, CDK4, CDPF1, CEP170B, CERCAM, CFAP46, CFAP96, CHCHD5, CHCHD6, CHFR, CHLSN, CKB, CLASRP, CLEC11A, CLPP, CLTB, CMTM7, CMTR1, CNN1, CNOT3, CNTFR, CNTN2, COL4A2, COQ8B, CPNE2, CPSF1, CRABP2, CRACR2B, CRAT, CRIP2, CRMP1, CRYBA4, CRYBG2, CST3, CTNNBIP1, CTU2, CYP11A1, CYP2U1, DALRD3, DCXR, DDAH2, DDX49, DGAT1, DHRS4, DHRS4L2, DHX58, DLEU7, DNAJB2, DNAJC17, DNM2, DOCK6, DPF1, DTX2, DUSP23, EEF2KMT, EFEMP2, EFHD1, EFHD2, EGFR, EHMT2, ELAPOR1, ELF4, EMD, ENDOD1, ENKD1, ENO3, ERFE, ESS2, EXOSC5, F10, FAAH, FADS3, FAM117A, FAM3A, FAM43B, FAM50A, FBXW4, FEZ2, FGF18, FGFR4, FLOT2, FNDC10, FPGS, FRZB, FSD1, FXR2, GALK1, GALNT16, GFRA1, GGT1, GGT7, GJC3, GLB1L2, GLMP, GLRX5, GNA11, GNAI2, GNB2, GNPTG, GPANK1, GPHA2, GPR108, GPS1, GPSM3, GPX1, GSK3A, GSN, H1-4, HAGH, HASPIN, HCFC1R1, HDHD5, HELQ, HEMK1, HID1, HIPK3, HLA-E, HLA-F, HMG20B, HOMER3, HPCAL1, HPN, HSD17B8, HSD3B7, HTR3A, IDH2, IFI35, IFRD2, IFT70A, IGFBP2, IGFBPL1, IGSF21, IL10RB, IL17D, IL17RC, ILKAP, IMPDH1, INAFM1, INPP5A, INPP5J, INTS1, INTS11, IPO4, ISYNA1, KCNE5, KCNH6, KCNIP1, KCNK10, KCTD14, KEL, KHK, KIFC1, KIRREL1, KLHDC8A, KLHDC9, KLK10, KMT2D, KRT7, LAYN, LFNG, LGMN, LRRC75A, LRRC75B, LRWD1, LTB4R, LTBP4, MACROH2A2, MAN2C1, MAP2K2, MAP4K2, MASP1, MATK, MCRS1, MEGF11, METRN, METTL26, MFNG, MFSD2B, MIGA2, MLF2, MMP2, MPND, MPP3, MRGBP, MRM3, MRPL23, MRPL4, MRPL41, MSRB1, MTCL2, MUC4, MUTYH, MVB12B, MXRA5, MYBL2, MYDGF, MYH14, NAGK, NAPRT, NAT2, NAXD, NBEAL2, NCAN, NDRG2, NDUFA13, NDUFAF3, NECAB2, NECTIN2, NEK8, NELFA, NELFB, NFKB2, NGEF, NICOL1, NOC2L, NOP9, NPEPL1, NPHP4, NPRL3, NPTXR, NRGN, NSMCE3, NSMF, NT5C, NTMT1, NUDT8, OCEL1, OPCML, OXLD1, P3H1, P3H3, P4HTM, PABPC5, PADI3, PALD1, PARD6A, PBX2, PC, PCBP3, PCDH19, PCED1A, PCNX3, PDLIM4, PDYN, PELP1, PEPD, PFKL, PGGHG, PGLS, PHKG2, PI4KA, PIANP, PIGT, PKDCC, PKIG, PKN1, PLA2G2A, PLAT, PLBD2, PLCD1, PLD2, PLPPR2, PLPPR3, PLTP, PMVK, PNKP, POLD1, POLD2, POMGNT2, POR, PORCN, PPARGC1A, PPIL6, PPP1R13L, PPP1R14A, PPP1R18, PPP2R1A, PROSER2, PRR36, PRRC2A, PRRT1, PSMD3, PTAFR, PTDSS2, PTGS1, PTPRN, PUSL1, PWP2, PYCARD, PYCR3, PYM1, RAB5C, RABGGTA, RABL6, RAPGEFL1, RBM42, REC8, REEP4, RFXANK, RGS10, RHBDD2, RHEBL1, RING1, RITA1, RNF126, RPP25L, RPS6KA4, RRAS, RRP1, RTL6, RTL8B, RTN2, RUFY1, RUNDC3A, RUVBL2, S100A14, SARDH, SCAND1, SCAP, SDCBP2, SELENON, SEZ6, SF3A2, SGSM3, SH3BGRL3, SH3GLB2, SHISA4, SKIC2, SLC10A4, SLC13A5, SLC16A13, SLC1A4, SLC25A10, SLC4A11, SLC52A2, SLC67A1, SLC6A11, SMARCB1, SMARCD3, SNCG, SNF8, SNX8, SPATC1L, SPINDOC, SPPL2B, SQSTM1, SRM, SRRM3, SSC4D, ST3GAL4, STAT5A, STRA6, STXBP2, SUMF1, SWI5, SYNGAP1, TAF10, TAP1, TBC1D17, TENM4, TEPSIN, THEM6, THEMIS2, THOC6, THPO, TIE1, TJP3, TLE2, TMC6, TMEM121B, TMEM130, TMEM150A, TMEM163, TMEM221, TMEM250, TMEM266, TMEM53, TMEM54, TMEM63A, TMEM63B, TMEM88, TMEM94, TNN, TOP1MT, TP53I11, TPCN1, TRAP1, TRIM28, TSEN34, TSR3, TTLL1, TTLL12, TTYH1, TUBG2, TUFM, TWF1, TXNRD3, UBALD1, UQCRFS1, UROS, USB1, USF2, UTF1, VARS2, VRK3, WDR18, WDR45B, WLS, YBX2, ZBTB22, ZNF414, ZNF428, ZNF584, ZNF599, ZSWIM8
Column: supp_073502.119_Supplemental_TableS2_VennDiagram_Overlap_Analysis_GeneLists_SuppTable.xlsx-UpRegulated_vs_YTH2-RIP-Unnamed_1; supp_073502.119_Supplemental_TableS2_VennDiagram_Overlap_Analysis_GeneLists_SuppTable.xlsx-UpRegulated_vs_m6A-RIP-Unnamed_1
Caption: Supplemental Material

Paper: PMC7266156 (part 2 of 4)
